Paper: PMC9069774
Source: Rummagene, which extracts columns of genes from supplementary tables. Genes are given as human symbols even where the study used another organism, and not in the table's order.

Column: 12882_2022_2801_MOESM3_ESM.docx-0-Gene
Caption: build a PPI network (Confidence = 0.7). Which is visualized by using Cytoscape (Fig. **3**)  Additional file 3: Supplement Table 3: Number of nodes in the PPI network
Genes (99): ACO1, TLR8, RPL10L, LARS2, IPO13, APOBEC1, MOV10L1, DDX47, ISG20, PIWIL4, RPS19, RBFOX1, DARS1, RBM44, CELF4, RPL22L1, EIF4A1, RPL36A, PIWIL3, APOBEC3F, AEN, PPARGC1A, THOC6, TDRD10, ANG, SNRNP70, NXF3, EZH2, APOBEC3G, PABPC1L, TDRD1, MSI2, ZC3HAV1L, OAS1, RNASE2, TDRD5, CLK4, DDX39B, RNASE10, TRMT1, EXOSC5, PABPN1L, SAMHD1, RNASE6, MRPS6, CLK1, MEX3B, CELF3, U2AF1L4, ADAD1, SNRPN, APOBEC3H, ESRP2, RBM47, DQX1, NANOS2, TST, NOP16, ZCCHC13, TLR3, YBX3, TLR7, DDX41, RNF113B, TERT, ELAVL4, PRDX1, NANOS1, OASL, CLASRP, TDRD6, YBX2, TDRD9, DDX25, QTRT1, DDX53, KHDRBS2, MRPL33, DAZL, NOVA2, AFF3, RNASE3, RALYL, EEF1G, RNASET2, POLR2F, RNASE8, NPM2, ZC3H12D, ENOX1, LUC7L, PATL2, TDRD15, CLK2, OAS2, ESRP1, ELAVL3, EXO1, CELF6

Column: 12882_2022_2801_MOESM1_ESM.docx-0-Supplement_Table_1_The_1542_RBPs_genes_in_human_cells
Caption: (https://portal.gdc.cancer.gov/) database, it contains 72 paraneoplastic samples and 539 tumor samples. In human cells, **1**  Additional file 1: Supplement Table 1. The 1542 RBPs genes in human cells
Genes (766): SCAF11, EXOSC8, RNASEL, EIF2D, RBMXL3, IPO8, PRDX1, SRSF3, EEF2, HNRNPD, SECISBP2L, GPKOW, PLD6, PDCD7, FBLL1, MEPCE, EIF2B2, RPL6, EARS2, RAE1, MRPS10, PNRC2, DDX24, DDX3X, CELF5, SRP72, TLR3, MOV10, ERAL1, RRP7A, GNL3, BOP1, POLR2F, DZIP1L, SRP68, RNASEH2C, RPL41, HEATR1, SNRPF, APOBEC3F, NOL8, L1TD1, BCLAF3, BZW2, EIF4E3, NCBP3, RBM34, RPSA, MRPL4, NR0B1, PAN2, DRG2, TAF9, RPS7, THG1L, SETD1B, INTS11, MRPL38, POLR2J2, ATXN1, UTP14A, GPATCH1, MRPL54, MRPS7, DHX58, SMAD4, RBMS3, NOL3, FAM120A, RIOK2, UPF1, APOBEC2, RPP14, HINT3, RAVER1, SRRM2, RPL7L1, ZRANB2, PCF11, RPS26, RRP1B, ZFP36, ARL6IP4, PRPF31, RPL14, YBX2, DDX42, TFIP11, R3HCC1L, IFIT1, DNMT3B, RPS9, RBM43, KARS1, NSUN2, MBNL2, SARS2, RPL9, MRPL21, MRPS30, GEMIN7, DARS2, NXF1, WRAP53, U2AF2, QRSL1, DNTTIP2, FASTKD1, YARS2, ZC3H4, SRSF11, MRPS18A, RNPS1, DNAAF2, EIF3A, RBM38, TNPO1, FTSJ1, IMP3, NOP2, IGHMBP2, EIF1AD, PATL1, HNRNPH2, DHX34, HNRNPL, PDE12, AKAP1, ZFR, FUBP3, MRPS31, RBM8A, ENOX1, TDRD3, FUS, MATR3, IPO11, INTS3, AUH, NSRP1, LSM11, TRIM56, LUC7L, DDX51, HNRNPA1L2, SART3, LSM3, TNPO3, ZC3H7B, EIF4ENIF1, DCPS, UPF2, SMN2, NGDN, THUMPD2, GEMIN8, SRSF10, DAZ3, DEK, EIF4B, XPO7, TEFM, RPL23, PABPC1L2A, RPS27L, WDR83, DKC1, SCAF1, TRUB1, PIWIL4, EIF4E2, BARD1, RBM45, TEP1, TUT7, RBM4, CIRBP, SUPV3L1, RBM42, ENDOG, NPM2, DDX18, PTCD2, PIH1D2, ZMAT3, TIPARP, GRSF1, SF3B6, DHX57, FTSJ3, PYM1, INTS8, RBM15B, QTRT1, RP9, ERI3, RTL3, HEXIM1, RBM26, ZCRB1, POLR2L, ZC3H15, R3HDM1, IFIT5, ZNF579, TRIM25, TSNAX, MRPS5, MRPS14, MVP, NCBP2L, MRRF, HENMT1, TRPT1, ZNF239, TAF15, DDX53, ELAC2, RPL36A, REXO1, MTRF1, ANKRD17, C2orf15, STRBP, DDX6, DDX4, GTF2F1, CELF1, SND1, RPL13, PQBP1, FXR2, RPS27A, FBXO17, SAFB2, LRRFIP1, RPL3L, TRMT10A, TRIM21, CRNKL1, DHX36, MRPS21, USP10, GTPBP10, PRPF38A, PCBP3, ANG, SON, WBP4, C1D, EIF1AY, CLK4, CRYZ, ABT1, PIN4, SNRNP70, DIS3, CASC3, PARS2, SNRNP48, DHX38, BOLL, MRPL40, TRMT11, RNASE4, DIS3L2, MRPL37, REXO2, SUPT5H, CPSF1, ELAC1, PUF60, EIF4A1, MRPL36, CNBP, KHSRP, RPS10, NUDT16, ETF1, RPL26L1, EIF2S3, SRSF7, CSDC2, NXT2, PABPC4L, RBMS2, PUM2, GEMIN6, NOA1, DDX50, ZC3H3, RBMY1E, MRPL43, PTBP3, PPIE, ZCCHC24, CSTF1, GUF1, PABPC4, WDR3, BMS1, DDX19A, CPSF6, UTP18, NOVA2, YTHDC1, SRSF5, ZCCHC17, RPL15, RNF17, EIF3CL, TSFM, CNOT7, DHX30, POLDIP3, RNMT, TRMT2A, NUFIP2, CDC5L, MTERF4, RUVBL2, LSM1, SAMD4A, ERN1, PRKRA, RBMY1B, CACTIN, GNL2, FASTKD3, PAIP2B, POP4, AGO1, ZC3H12D, RC3H2, HELZ, EIF3I, HARS2, ZCCHC2, CWC15, LIN28B, PRPF19, RPS24, PUS3, EXOSC5, HNRNPR, RRP9, RPS3A, EIF3B, A1CF, TRMT44, RALYL, CARS1, XRN2, RDM1, CELF3, EXOSC2, SLTM, CANX, U2AF1L4, AQR, HNRNPA3, ZC3H12B, SRBD1, CPEB4, PSTK, NUTF2, TRMT5, RBM23, LUC7L2, POLR2K, PHF5A, EEF1AKMT2, SCAF4, PRORP, EXOSC6, RBMY1J, EXO1, RPL34, MRPS16, NUDT21, SART1, MARS2, PARP1, XPO1, MTRFR, DARS1, RPS15, SF3A3, RBM14, RPL38, PHRF1, INTS4, RPL31, TCERG1, MRPS34, RPS5, XAB2, PES1, TRDMT1, RPP21, AKAP8, RPS6, MEX3A, UTP20, TST, OASL, NOLC1, TARDBP, RRP8, RNASEH2A, PAN3, MRPL16, RPL7A, EIF2B4, EIF4G1, ZCCHC3, LARP1, NUP153, POLR1E, MBNL1, CDC40, TSR1, LENG9, NUFIP1, RPL18, PARK7, CHERP, NANOS3, MSI1, MAZ, API5, PUS1, DDX41, APTX, ENDOV, MRPS18C, RPS4Y1, HNRNPUL1, RPLP2, RPUSD3, ZC3HC1, LRRC47, WDR4, UBAP2, ABCE1, GEMIN5, DHX32, RBMXL1, EIF1B, PURB, EIF4A3, SNRPA, MRPL2, ANGEL1, TRMT6, HNRNPCL1, ZC3H11A, VARS2, AFF4, EIF5A, RANBP2, ZMAT5, AGFG1, ZNF638, DUS3L, PRPF40B, CPEB2, YTHDF3, RPL23A, UTP15, PRPF6, LARP4B, PUM3, EIF5AL1, RPL10, METTL2B, MRPL28, MRPL35, MRPS2, PA2G4, DBR1, TARS2, SNRPN, TDRD5, STAU1, FCF1, TIAL1, ACIN1, MRPL9, DHX33, TUFM, CWC27, ESRP1, G3BP1, RPS20, MRM1, ZNF622, IREB2, SMG9, CNOT2, PDCD4, PPIL3, MRPL48, RNGTT, RPL8, RNASEH1, FARSB, DDX52, RNASE2, TDRD15, INTS1, AZGP1, RPS13, NYNRIN, NANOS1, TRMT112, PIWIL2, METTL14, TXNL4B, METTL5, OAS2, RBBP6, NAA38, RPL18A, PCBP1, USB1, NAF1, DDX10, MRPS11, ISG20L2, CMSS1, LSG1, POLR2I, HBS1L, RBFOX2, NIP7, EIF3M, RBM47, PTRHD1, RPS12, POP1, UPF3B, PTBP1, TDRKH, RBPMS, SUB1, NSUN3, NOP16, FRG1, DDX23, RNASEH2B, POP5, EEF1A1, RBM5, QKI, RPS14, APOBEC1, HNRNPF, INTS7, DDX56, MYEF2, DNMT1, FASTK, PSMA1, AARSD1, DDX46, TNRC6B, DNAAF6, SPOUT1, DDX60, RPS18, ESS2, CD2BP2, RNASE7, MRPS26, SPATS2, WDR5, SUGP2, APEX1, SMAD2, NOL9, CAPRIN1, IGF2BP2, RPL22L1, PPP1R10, POLR2E, MRPL12, CCNT2, RPS2, RBM12, SRA1, RUVBL1, RNPC3, IFIH1, CNOT6, BAZ2B, EIF2AK4, SRRM1, EIF2AK2, DDX28, CPSF4L, UTP6, TRMT1L, MKRN2, ELAVL4, RNASEK, URM1, CCAR1, NARS2, RARS2, SRP14, RBM48, SRSF2, MRPL50, RO60, NOP14, CTIF, RPP25, RNASE10, DAZ1, TENT2, BCDIN3D, LSM5, PABPC3, AFF1, RPUSD1, ZNFX1, MRPL13, EIF3H, WDR12, RCL1, AGO3, NSUN7, RRP36, PAIP1, TSLIG3A, SMAD6, CSTF2T, CWC22, EEF1B2, INTS6L, CEBPZ, TARS3, PSIP1, SIDT1, RBM11, MAGOHB, PUS7L, ZFP36L2, MTIF2, ZC3HAV1, PRPF3, ASH1L, RNASE12, ENDOU, IPO5, RNASET2, UTP11, ALKBH5, C11orf68, RPL39, PHAX, RPS19, DDX31, DHX15, SMAD9, MRPL33, ADAT1, PRKDC, PPARGC1B, DHX37, NXF2B, RSL1D1, ADAD1, TCOF1, KHDC1L, CLK1, PRIM1, BUD13, FAM120C, EIF3G, MRPL27, DICER1, THRAP3, CTU2, RBM22, RNF113A, CNOT4, EEF1G, IFIT3, TLR7, EXOSC1, TSEN34, YTHDF1, NOP10, LSM14A, AARS1, ADAR, POLR1G, ELAVL2, RNASE9, SNRPC, MRPL20, GTPBP1, RPP38, TSEN54, RBM6, RPL24, LUZP4, NUCLEOLIN, MRPS28, SURF6, SNW1, MRPS27, HABP4, HNRNPA0, CWF19L1, TRA2A, MSL3, TDRD12, FDXACB1, ERI1, SWT1, DCP1A, ZC3H18, MTPAP, MRPS12, NPM1, PSPC1, KGD4, EXOSC3, MEX3C, WDR36, RIOK3, PNLDC1, RPS17, UBA1, NOB1, TENT4A, SUZ12, RIDA, RPS25, SNRPE, INTS2, CNP, SF3B4, PDCD11, PAPOLG, ATXN2, LARP7, DDX39A, MTIF3, UNK, PABPN1L, RPS16, MRPL14, KHDRBS2, ZC3H13, SNRNP25, LSM2, TFB1M, NELFE, REXO4, DENR, ZC3H8, TYW3

Column: 12882_2022_2801_MOESM1_ESM.docx-0-Supplement_Table_1_The_1542_RBPs_genes_in_human_cells_1
Genes (766): OAS1, RBM15, DALRD3, PPRC1, PNO1, RPL37A, GCFC2, MEX3B, UTP23, NOP56, SNRPD1, ZCCHC7, TRMT10B, RIOK1, DDX21, HNRNPK, GTF3A, SHQ1, POLR2H, EED, PAPOLA, TSEN2, MRPL10, EIF2B1, RPL37, KRR1, RAVER2, LCMT2, SNRNP200, FASTKD4, LARP4, RPS28, MOV10L1, MRPS18B, ZCCHC9, U2AF1, PPAN, CNOT3, RPS4Y2, DHX35, SKIC8, MAEL, NOC2L, URB2, GFM2, DHX29, SRRM4, WARS2, ZNHIT6, HNRNPA1, NSA2, RBM41, GRWD1, SAP18, TUT4, SMNDC1, PNN, ZCCHC14, GPATCH4, IARS2, ZNF326, RPL10A, LSM6, EIF2B3, FXR1, TDRD1, HNRNPU, ATXN1L, NOL10, PRPF40A, RRP12, TRMT61B, CARHSP1, RBM46, AAR2, SNRNP40, IPO7, STRAP, EZH2, RPL26, POLR2G, RBM10, SLC4A1AP, IPO4, RPS4X, TOP1, NOC4L, EIF3K, RPP25L, RBMXL2, SNU13, RBM3, THOC2, SRRM3, HNRNPM, MRPL30, RPP40, FBL, ADARB2, GAR1, DDX39B, CARS2, KHDC1, RBM27, DROSHA, UHMK1, MCTS1, NOP58, LSM12, RARS1, DDX54, SNRPG, PTGES3, EIF5, SETD1A, NOP9, XRCC6, MRPL52, NUP42, CPSF7, VARS1, HNRNPAB, NCBP1, SUGP1, RRP15, HEXIM2, NXF3, TDRD6, PABPN1, SF3B3, POLR2D, EIF1, GLE1, EIF4H, TBL3, TNRC6C, KHNYN, YTHDC2, SCAF8, EIF4G3, INTS10, RBFOX1, NOVA1, RPUSD4, INTS5, SETX, TDRD9, RPLP0, CTU1, EEF1A2, SRSF6, HNRNPH1, TRMT10C, NHP2, MRPS35, AKAP8L, EIF4E1B, XRN1, EIF2A, AIMP2, MRPL41, DIMT1, YRDC, GATB, STN1, RPL36, RPL19, DYNC1H1, PIH1D1, PEG10, TUT1, RC3H1, PCBP4, SF3A2, CNOT9, CALR, EPRS1, ADAD2, APOBEC4, LUC7L3, CAVIN1, RPL7, SMAD5, TERT, TNPO2, CNOT11, APOBEC3G, PPP1R8, CELF2, SIDT2, DCAF13, IARS1, EIF3E, UBAP2L, NPM3, POLR2J3, SETD7, ATXN2L, RTF1, LARP6, KIN, ADAT2, PUSL1, MPHOSPH10, NSUN4, CPSF4, DCP1B, BCLAF1, YTHDF2, SF3A1, RPS11, SMG7, PWP2, DXO, UBA52, RANBP17, PAIP2, TARS1, CAPRIN2, RPL35, STAU2, SLBP, MRPL32, MRPS23, AIMP1, IFIT2, EIF4E, SMG1, CNOT1, NIFK, ILF2, TEX13A, MRPS17, PRPF39, GTPBP2, RPL29, ZGPAT, MRPL53, EWSR1, PPARGC1A, ZNF598, PELO, TRIM71, DUS1L, CPEB1, ZNF385A, CPEB3, MRPS22, RBM19, TOP3B, MRPL42, RPL11, PARP4, MTO1, PUS7, SNRPD3, MRPL11, SEPSECS, NARS1, RBM44, RPS19BP1, SBDS, ASCC1, MRPL1, EFTUD2, RBMY1F, TRMT1, TFB2M, PURA, RPL4, NSUN6, EBNA1BP2, PATL2, MRPL18, RPS8, FARSA, DDX27, PTGES3L-AARSD1, XPO4, HTATSF1, DDX3Y, THUMPD3, GTPBP4, PPIH, SRRT, RPL35A, NOCT, THOC6, MRPL22, EIF2S2, RBMY1A1, RBM18, AEN, KHDRBS3, INTS6, PRPF18, RPL3, LIN28A, DAZAP1, SNRPB, FTO, LRPPRC, LARS1, SMG5, FASTKD5, RPUSD2, DAZL, ZFP36L1, RAMAC, ADARB1, NOM1, ALKBH8, TRMU, METTL25B, RNF113B, ZNF106, ZC3H6, MSI2, GFM1, EDC4, EEF1E1, DGCR8, GEMIN2, TSLIG3C, NOL6, RPL30, SRFBP1, NUDT16L1, ZC3HAV1L, SNUPN, EXOSC7, PPIL4, WDR43, ELAVL3, ANKHD1, DDX5, BRCA1, THUMPD1, DYNLL1, RPL39L, PRPF4, RBM4B, SRPRA, HNRNPLL, DUS4L, RPL13A, DIS3L, PURG, TSEN15, PTRH1, NMD3, HNRNPUL2, MRPL47, RBMY1D, EIF5B, SAFB, XPOT, RBM39, ZNF473, EIF2AK3, RBMX2, MRPL45, RNH1, SMG8, TSN, DDX25, MRPS6, PARP12, TSLIG3B, RBMS1, RBM25, EIF6, RPL27A, SYMPK, SUPT6H, URB1, ARHGEF28, MARF1, NXF2, ANGEL2, NCBP2, MRM3, RPS21, ENOX2, TGS1, SRSF4, AKAP17A, DDX47, DDX20, DUS2, METTL2A, NSUN5, SUPT4H1, PUM1, SF3B5, MRPL15, GTPBP3, RIGI, RRBP1, SAMHD1, NXT1, VARS2, CCAR2, IMP4, PABPC5, UTP3, RRS1, RPS27, RPLP1, DAP3, RBM7, DAZ2, MRPS15, SSB, PSMA6, BYSL, SNIP1, AFF3, CPSF3, TARBP1, DDX55, TDRD10, RBM24, CELF6, METTL1, DDX60L, MRPL39, LONP1, TIA1, DUSP11, NAT10, SPATS2L, ZNF346, TOE1, RPS17, CLK2, EMG1, PTRH2, UPF3A, RPL17, EIF3C, DNAJC21, EXOG, RPL5, RNASE8, MRPL17, LARS2, BZW1, FAU, AFF2, SFPQ, MRPL34, EIF2S1, TYW2, PABPC1L2B, PPWD1, ZC3H12A, MTFMT, CHTOP, SLIRP, CELF4, CNOT6L, N4BP1, MRPL55, SMG6, SRP54, PCBP2, KPNB1, BAZ2A, PARN, THOC3, MTRF1L, AGO4, CPSF2, G3BP2, ZC3H10, EIF2S3B, SRSF8, DNAJC17, RNASE11, DDX59, SMAD3, DDX19B, POP7, MKRN1, CWC25, TENT4B, TFAM, DHX8, DDX43, TRA2B, POLR2B, CDK9, CMTR1, DND1, FASTKD2, XPO6, C1QBP, KAT8, MRPS24, HELZ2, RPP30, PAPOLB, DHX40, MECP2, CNOT10, MIF4GD, ZMAT2, RTCB, APOBEC3H, MRPL24, ERI2, ZC3H7A, PRPF38B, FMR1, DHX16, RRP1, GSPT1, POLR2J, AGO2, RPL36AL, RPL28, PUS10, TRMT13, IFIT1B, THOC7, REPIN1, ISY1, SYNCRIP, BRIX1, RBM17, R3HDM2, TRNAU1AP, PRR3, RBFOX3, DZIP1, RTCA, SNRPB2, RPL12, RPS3, WARS1, EIF1AX, FUBP1, ERN2, ABCF1, DZIP3, SMAD7, HNRNPH3, TNRC6A, MAGOH, HARS1, MRPS9, SLU7, EEF1D, SPEN, R3HCC1, RPL21, EXOSC10, RAN, DDX49, MTHFSD, TSR3, MTG1, MRPL46, SMN1, PRPF8, SRP9, MRPL19, TYW1, PABPC1, RPS23, RBMX, RSL24D1, GEMIN4, MKRN3, MAK16, U2SURP, RPF2, GPATCH8, NANOS2, RPS15A, THOC5, POLRMT, GNL3L, RPL32, SNRPA1, PNPT1, SKIC2, METTL3, RPL10L, NOL11, IGF2BP3, EIF5A2, CLK3, MRPL58, NKRF, RALY, DRG1, ZCCHC13, FIP1L1, CCDC59, TTF2, ESRP2, TDRD7, IGF2BP1, SNRNP27, LSM10, RNASE1, EEF2K, TRMT2B, ISG20, EIF3L, DCP2, SAMD4B, HNRNPA2B1, TRIT1, MRPL51, RNASE13, UBTF, SF3B2, CDK5RAP1, SF1, USP39, EXOSC9, TENT5A, RSRC1, RBM12B, MRPL23, LSM14B, TYW5, MEX3D, CCNT1, LSM7, HDLBP, RBM28, MRPL3, LRRFIP2, DAZ4, ALYREF, EIF4A2, ZC3H14, CNOT8, RPL27, FAM120B, SRP19, IPO13, CLASRP, CWF19L2, IPO9, SRSF12, NAA38, RANBP6, ELAVL1, PTCD1, ZFC3H1, ZC3H12C, ZFR2, TPR, SF3B1, NOL7, PRP4K, NOP53, EIF2AK1, SNRNP35, PTCD3, UNKL, NFX1, ACO1, THOC1, RBPMS2, EIF3J, UTP14C, TARBP2, MRPL57, EDC3, CMTR2, TLR8, JAKMIP1, MRPS25, MPHOSPH6, CCDC86, MRTO4, KHDRBS1, MRPL49, ESF1, TRUB2, GAPDH, YARS1, PTBP2, ALKBH1, DHX9, PIWIL1, SECISBP2, SFSWAP, MBNL3, RPL22, CSTF2, SRSF9, PABPC1L, FYTTD1, HNRNPC, SNRPD2, PINX1, ILF3, YBX3, LSM4, FARS2, TRMT61A, ZCCHC8, CALR3, SRSF1, EXOSC4, PLRG1, MTREX, INTS12, YBX1, TXNL4A, NONO, SYF2, QTRT2, ZNF768, LAS1L, HNRNPDL, RPS29, XPO5, SRPK2, ADAT3, WDR46, EEFSEC, TSR2, TRNT1, OAS3, NOL12, MRPS33, SSU72, LARP1B, RPF1, MRM2, DDX17, RNASE6, GSPT2, PIWIL3, SERBP1, EIF4G2, DDX1, SREK1, RBM20, GATC, SMAD1, EIF3D, NOC3L, RNASE3, EIF2B5, INTS9, RBM33, ZRSR2, CLP1, CSDE1, GNL1, BICC1, AARS2, POLR2A, DQX1, MRPL44, CSTF3, SARNP

Column: 12882_2022_2801_MOESM2_ESM.docx-0-Supplement_Table_2_Results_of_differential_expression_analysis_of_RBPs_in_the_TCGA_database_ccRCC
Caption: the screening criteria (|log FC|> 1, FDR < 0.05). The RNA expression matrix of 7**2**  Additional file 2: Supplement Table 2. Results of differential expression analysis of RBPs in the TCGA database ccRCC
Genes (123): DDX53, APOBEC1, PABPC4L, MSI2, NPM2, ARL6IP4, ADAD2, DDX39B, OAS1, ZCCHC13, NOVA2, EZH2, CNP, CLK4, IGF2BP3, PATL2, QTRT1, FBXO17, ELAVL3, ZC3H12D, LARS2, TDRD9, NOL3, NOP16, RBFOX1, AEN, ZC3HAV1L, CLK2, JAKMIP1, PABPN1L, CELF3, CLASRP, EIF4A1, RPS19, NANOS1, TDRD10, APOBEC3F, RBMY1E, TDRD6, ENOX1, SAMHD1, DDX41, OAS2, TLR3, IPO13, MRPL33, RNASE9, PRDX1, TDRD5, EEF1G, EXO1, RNASE6, CELF4, OASL, U2AF1, AUH, TLR7, CPEB3, AZGP1, APOBEC3G, ESRP1, KHDRBS2, DAZL, PABPC1L, ACO1, ISG20, ELAVL4, SNRPN, KHDC1L, DNAAF6, NANOS2, ADAD1, RALYL, AFF2, DDX25, ESRP2, MOV10L1, ANG, RNASE2, DARS1, TLR8, DDX47, POLR2J2, RPL36A, YBX3, CLK1, RNASE3, SNRNP70, RBM11, TDRD15, RBM44, POLR2F, C2orf15, EXOSC5, CELF6, RDM1, THOC6, TST, TERT, TDRD1, LUC7L, APOBEC3H, IGF2BP2, RBM46, RNF113B, DQX1, RNASE10, MEX3B, RNASE8, TRMT1, RNASET2, MRPS6, NXF3, RPL22L1, PIWIL3, PIWIL4, CSDC2, YBX2, RPL10L, AFF3, RBM47, U2AF1L4, PPARGC1A
